Paper: PMC11352238
Source: Rummagene, which extracts columns of genes from supplementary tables. Genes are given as human symbols even where the study used another organism, and not in the table's order.

Column: cimb-46-00481.nxml-Table_1-Gene
Genes (33): SFN WNT10A MYC LAMC2 JUNB TGFB1 CTNNB1 MAL EGFR NOTCH1 LAMB3 TAFAZZIN LRIG1 GRHL3 DLL1 TP63 PELO RAC1 YAP1 IFT88 ITGB1 KIF3A FOS COL17A1 ASH1L AXIN2 NSUN2 WNT4 LAMA3 IRF6 SRF HDAC1 CHRM3

Column: cimb-46-00481.nxml-Table_2-Gene
Genes (50): CTNNB1 BMP5 LEF1 JUN FOXI3 PRKCI RUNX1 SIRT7 MSI2 ZEB1 TCF4 CDKN1A LGR4 DICER1 BMPR1A LRP6 PLA2G2A CERS4 LHX2 SOX9 LGR5 SCD SHH JAG1 SFRP1 FGF18 MYC HES1 AXIN2 SMAD4 FOSB ENG PRC1 OVOL2 CDKN2B NOTCH1 TCF3 MYB SLC1A3 TGFB1 FOXP1 RBPJ BMP2 NFATC1 BMP6 SOAT1 FOXC1 CDH1 SMAD1 MTOR
